Gene lists read by software from the paper's tables and supplementary files (Rummagene). Names were converted to human gene symbols, whatever the organism studied; row order is not kept.

Genes (1626): ADNP, ADNP2, AEBP1, AEBP2, AHCTF1, AHDC1, AHR, AHRR, AIRE, AKAP8, AKAP8L, AKNA, ALX1, ALX3, ALX4, ANHX, ANKZF1, AR, ARGFX, ARHGAP35, ARID2, ARID3A, ARID3B, ARID3C, ARID5A, ARID5B, ARNT, ARNT2, ARX, ASCL1, ASCL2, ASCL3, ASCL4, ASCL5, ASH1L, ATF1, ATF2, ATF3, ATF4, ATF5, ATF6, ATF6B, ATF7, ATF7-NPFF, ATMIN, ATOH1, ATOH7, ATOH8, BACH1, BACH2, BARHL1, BARHL2, BARX1, BARX2, BATF, BATF2, BATF3, BAZ2A, BAZ2B, BBX, BCL11A, BCL11B, BCL6, BCL6B, BHLHA15, BHLHA9, BHLHE22, BHLHE23, BHLHE40, BHLHE41, BMAL1, BMAL2, BNC1, BNC2, BPTF, BRF2, BSX, CAMTA1, CAMTA2, CARF, CASZ1, CBLL2, CBX2, CC2D1A, CCDC169-SOHLH2, CCDC17, CDC5L, CDX1, CDX2, CDX4, CEBPA, CEBPB, CEBPD, CEBPE, CEBPG, CEBPZ, CENPA, CENPB, CENPS, CENPT, CENPX, CGGBP1, CHAMP1, CHCHD3, CIC, CLOCK, CPEB1, CPXCR1, CREB1, CREB3, CREB3L1, CREB3L2, CREB3L3, CREB3L4, CREB5, CREBL2, CREBZF, CREM, CRX, CSRNP1, CSRNP2, CSRNP3, CTCF, CTCFL, CUX1, CUX2, CXXC1, CXXC4, CXXC5, DACH1, DACH2, DBP, DBX1, DBX2, DDIT3, DEAF1, DLX1, DLX2, DLX3, DLX4, DLX5, DLX6, DMBX1, DMRT1, DMRT2, DMRT3, DMRTA1, DMRTA2, DMRTB1, DMRTC2, DMTF1, DNMT1, DNTTIP1, DOT1L, DPF1, DPF3, DPRX, DR1, DRAP1, DRGX, DUX4, DUXA, DZIP1, E2F1, E2F2, E2F3, E2F4, E2F5, E2F6, E2F7, E2F8, E4F1, EBF1, EBF2, EBF3, EBF4, EEA1, EGR1, EGR2, EGR3, EGR4, EHF, ELF1, ELF2, ELF3, ELF4, ELF5, ELK1, ELK3, ELK4, EMX1, EMX2, EN1, EN2, EOMES, EPAS1, ERF, ERG, ESR1, ESR2, ESRRA, ESRRB, ESRRG, ESX1, ETS1, ETS2, ETV1, ETV2, ETV3, ETV3L, ETV4, ETV5, ETV6, ETV7, EVX1, EVX2, FAM170A, FBXL19, FERD3L, FEV, FEZF1, FEZF2, FIGLA, FIZ1, FLI1, FLYWCH1, FOS, FOSB, FOSL1, FOSL2, FOXA1, FOXA2, FOXA3, FOXB1, FOXB2, FOXC1, FOXC2, FOXD1, FOXD2, FOXD3, FOXD4, FOXD4L1, FOXD4L3, FOXD4L4, FOXD4L5, FOXD4L6, FOXE1, FOXE3, FOXF1, FOXF2, FOXG1, FOXH1, FOXI1, FOXI2, FOXI3, FOXJ1, FOXJ2, FOXJ3, FOXK1, FOXK2, FOXL1, FOXL2, FOXM1, FOXN1, FOXN2, FOXN3, FOXN4, FOXO1, FOXO3, FOXO4, FOXO6, FOXP1, FOXP2, FOXP3, FOXP4, FOXQ1, FOXR1, FOXR2, FOXS1, GABPA, GATA1, GATA2, GATA3, GATA4, GATA5, GATA6, GATAD2A, GATAD2B, GBX1, GBX2, GCM1, GCM2, GFI1, GFI1B, GLI1, GLI2, GLI3, GLI4, GLIS1, GLIS2, GLIS3, GLMP, GLYR1, GMEB1, GMEB2, GPBP1, GPBP1L1, GRHL1, GRHL2, GRHL3, GSC, GSC2, GSX1, GSX2, GTF2B, GTF2I, GTF2IRD1, GTF2IRD2, GTF2IRD2B, GTF3A, GZF1, HAND1, HAND2, HBP1, HDX, HELT, HES1, HES2, HES3, HES4, HES5, HES6, HES7, HESX1, HEY1, HEY2, HEYL, HHEX, HIC1, HIC2, HIF1A, HIF3A, HINFP, HIVEP1, HIVEP2, HIVEP3, HLF, HLX, HMBOX1, HMG20A, HMG20B, HMGA1, HMGA2, HMGN3, HMX1, HMX2, HMX3, HNF1A, HNF1B, HNF4A, HNF4G, HOXA1, HOXA10, HOXA11, HOXA13, HOXA2, HOXA3, HOXA4, HOXA5, HOXA6, HOXA7, HOXA9, HOXB1, HOXB13, HOXB2, HOXB3, HOXB4, HOXB5, HOXB6, HOXB7, HOXB8, HOXB9, HOXC10, HOXC11, HOXC12, HOXC13, HOXC4, HOXC5, HOXC6, HOXC8, HOXC9, HOXD1, HOXD10, HOXD11, HOXD12, HOXD13, HOXD3, HOXD4, HOXD8, HOXD9, HSF1, HSF2, HSF4, HSF5, HSFX1, HSFX2, HSFY1, HSFY2, IKZF1, IKZF2, IKZF3, IKZF4, IKZF5, INSM1, INSM2, IRF1, IRF2, IRF3, IRF4, IRF5, IRF6, IRF7, IRF8, IRF9, IRX1, IRX2, IRX3, IRX4, IRX5, IRX6, ISL1, ISL2, ISX, JAZF1, JDP2, JRK, JRKL, JUN, JUNB, JUND, KAT7, KCMF1, KCNIP3, KDM2A, KDM2B, KDM5A, KDM5B, KIN, KLF1, KLF10, KLF11, KLF12, KLF13, KLF14, KLF15, KLF16, KLF17, KLF2, KLF3, KLF4, KLF5, KLF6, KLF7, KLF8, KLF9, KMT2A, KMT2B, L3MBTL1, L3MBTL3, L3MBTL4, LBX1, LBX2, LCOR, LCORL, LEF1, LEUTX, LHX1, LHX2, LHX3, LHX4, LHX5, LHX6, LHX8, LHX9, LIN28A, LIN28B, LIN54, LMX1A, LMX1B, LTF, LYL1, MAF, MAFA, MAFB, MAFF, MAFG, MAFK, MAX, MAZ, MBD1, MBD2, MBD3, MBD4, MBD6, MBNL2, MECOM, MECP2, MEF2A, MEF2C, MEF2D, MEIS1, MEIS2, MEIS3, MEOX1, MEOX2, MESP1, MESP2, MGA, MITF, MIXL1, MKX, MLX, MLXIP, MLXIPL, MNT, MNX1, MSANTD1, MSANTD3, MSANTD4, MSC, MSGN1, MSX1, MSX2, MTERF1, MTERF2, MTERF3, MTERF4, MTF1, MTF2, MXD1, MXD3, MXD4, MXI1, MYB, MYBL1, MYBL2, MYC, MYCL, MYCN, MYF5, MYF6, MYNN, MYOD1, MYOG, MYPOP, MYRF, MYRFL, MYSM1, MYT1, MYT1L, MZF1, NACC2, NAIF1, NANOG, NANOGNB, NANOGP8, NCOA1, NCOA2, NCOA3, NEUROD1, NEUROD2, NEUROD4, NEUROD6, NEUROG1, NEUROG2, NEUROG3, NFAT5, NFATC1, NFATC2, NFATC3, NFATC4, NFE2, NFE2L1, NFE2L2, NFE2L3, NFIA, NFIB, NFIC, NFIL3, NFIX, NFKB1, NFKB2, NFX1, NFXL1, NFYA, NFYB, NFYC, NHLH1, NHLH2, NKRF, NKX1-1, NKX1-2, NKX2-1, NKX2-2, NKX2-3, NKX2-4, NKX2-5, NKX2-6, NKX2-8, NKX3-1, NKX3-2, NKX6-1, NKX6-2, NKX6-3, NME2, NOBOX, NOTO, NPAS1, NPAS2, NPAS3, NPAS4, NR0B1, NR1D1, NR1D2, NR1H2, NR1H3, NR1H4, NR1I2, NR1I3, NR2C1, NR2C2, NR2E1, NR2E3, NR2F1, NR2F2, NR2F6, NR3C1, NR3C2, NR4A1, NR4A2, NR4A3, NR5A1, NR5A2, NR6A1, NRF1, NRL, OLIG1, OLIG2, OLIG3, ONECUT1, ONECUT2, ONECUT3, OSR1, OSR2, OTP, OTX1, OTX2, OVOL1, OVOL2, OVOL3, PA2G4, PATZ1, PAX1, PAX2, PAX3, PAX4, PAX5, PAX6, PAX7, PAX8, PAX9, PBX1, PBX2, PBX3, PBX4, PCGF2, PCGF6, PDX1, PEG3, PGR, PHF1, PHF19, PHF20, PHF21A, PHOX2A, PHOX2B, PIN1, PITX1, PITX2, PITX3, PKNOX1, PKNOX2, PLAG1, PLAGL1, PLAGL2, PLSCR1, POGK, POU1F1, POU2AF1, POU2F1, POU2F2, POU2F3, POU3F1, POU3F2, POU3F3, POU3F4, POU4F1, POU4F2, POU4F3, POU5F1, POU5F1B, POU5F2, POU6F1, POU6F2, PPARA, PPARD, PPARG, PRDM1, PRDM10, PRDM12, PRDM13, PRDM14, PRDM15, PRDM16, PRDM2, PRDM4, PRDM5, PRDM6, PRDM8, PRDM9, PREB, PRMT3, PROP1, PROX1, PROX2, PRR12, PRRX1, PRRX2, PTF1A, PURA, PURB, PURG, RAG1, RARA, RARB, RARG, RAX, RAX2, RBAK, RBCK1, RBPJ, RBPJL, RBSN, REL, RELA, RELB, REPIN1, REST, REXO4, RFX1, RFX2, RFX3, RFX4, RFX5, RFX6, RFX7, RFX8, RHOXF1, RHOXF2, RHOXF2B, RLF, RORA, RORB, RORC, RREB1, RUNX1, RUNX2, RUNX3, RXRA, RXRB, RXRG, SAFB, SAFB2, SALL1, SALL2, SALL3, SALL4, SATB1, SATB2, SCAND3, SCMH1, SCML4, SCRT1, SCRT2, SCX, SEBOX, SETBP1, SETDB1, SETDB2, SGSM2, SHOX, SHOX2, SIM1, SIM2, SIX1, SIX2, SIX3, SIX4, SIX5, SIX6, SKI, SKIL, SKOR1, SKOR2, SLC2A4RG, SMAD1, SMAD3, SMAD4, SMAD5, SMAD9, SMYD3, SNAI1, SNAI2, SNAI3, SNAPC2, SNAPC4, SNAPC5, SOHLH1, SOHLH2, SON, SOX1, SOX10, SOX11, SOX12, SOX13, SOX14, SOX15, SOX17, SOX18, SOX2, SOX21, SOX3, SOX30, SOX4, SOX5, SOX6, SOX7, SOX8, SOX9, SP1, SP100, SP110, SP140, SP140L, SP2, SP3, SP4, SP5, SP6, SP7, SP8, SP9, SPDEF, SPEN, SPI1, SPIB, SPIC, SPZ1, SRCAP, SREBF1, SREBF2, SRF, SRY, ST18, STAT1, STAT2, STAT3, STAT4, STAT5A, STAT5B, STAT6, TAL1, TAL2, TBP, TBPL1, TBPL2, TBR1, TBX1, TBX10, TBX15, TBX18, TBX19, TBX2, TBX20, TBX21, TBX22, TBX3, TBX4, TBX5, TBX6, TBXT, TCF12, TCF15, TCF20, TCF21, TCF23, TCF24, TCF3, TCF4, TCF7, TCF7L1, TCF7L2, TCFL5, TEAD1, TEAD2, TEAD3, TEAD4, TEF, TERB1, TERF1, TERF2, TET1, TET2, TET3, TFAP2A, TFAP2B, TFAP2C, TFAP2D, TFAP2E, TFAP4, TFCP2, TFCP2L1, TFDP1, TFDP2, TFDP3, TFE3, TFEB, TFEC, TGIF1, TGIF2, TGIF2LX, TGIF2LY, THAP1, THAP10, THAP11, THAP12, THAP2, THAP3, THAP4, THAP5, THAP6, THAP7, THAP8, THAP9, THRA, THRB, THYN1, TIGD1, TIGD2, TIGD3, TIGD4, TIGD5, TIGD6, TIGD7, TLX1, TLX2, TLX3, TMF1, TOPORS, TP53, TP63, TP73, TPRX1, TRAFD1, TRERF1, TRPS1, TSC22D1, TSHZ1, TSHZ2, TSHZ3, TTF1, TWIST1, TWIST2, UBP1, UNCX, USF1, USF2, USF3, VAX1, VAX2, VDR, VENTX, VEZF1, VSX1, VSX2, WIZ, WT1, XBP1, XPA, YBX1, YBX2, YBX3, YY1, YY2, ZBED1, ZBED11, ZBED2, ZBED3, ZBED4, ZBED5, ZBED6, ZBTB1, ZBTB10, ZBTB11, ZBTB12, ZBTB14, ZBTB16, ZBTB17, ZBTB18, ZBTB2, ZBTB20, ZBTB21, ZBTB22, ZBTB24, ZBTB25, ZBTB26, ZBTB3, ZBTB32, ZBTB33, ZBTB34, ZBTB35, ZBTB37, ZBTB38, ZBTB39, ZBTB4, ZBTB40, ZBTB41, ZBTB42, ZBTB43, ZBTB44, ZBTB45, ZBTB46, ZBTB47, ZBTB48, ZBTB49, ZBTB5, ZBTB6, ZBTB7A, ZBTB7B, ZBTB7C, ZBTB8A, ZBTB8B, ZBTB9, ZC3H8, ZEB1, ZEB2, ZFAT, ZFHX2, ZFHX3, ZFHX4, ZFP1, ZFP14, ZFP2, ZFP28, ZFP3, ZFP30, ZFP37, ZFP41, ZFP42, ZFP57, ZFP62, ZFP64, ZFP69, ZFP69B, ZFP82, ZFP90, ZFP91, ZFP92, ZFPM1, ZFPM2, ZFTA, ZFX, ZFY, ZGLP1, ZGPAT, ZHX1, ZHX2, ZHX3, ZIC1, ZIC2, ZIC3, ZIC4, ZIC5, ZIK1, ZIM2, ZIM3, ZKSCAN1, ZKSCAN2, ZKSCAN3, ZKSCAN4, ZKSCAN5, ZKSCAN7, ZKSCAN8, ZMAT1, ZMAT4, ZNF10, ZNF100, ZNF101, ZNF107, ZNF112, ZNF114, ZNF12, ZNF121, ZNF124, ZNF132, ZNF133, ZNF134, ZNF135, ZNF136, ZNF138, ZNF14, ZNF140, ZNF141, ZNF142, ZNF143, ZNF146, ZNF148, ZNF154, ZNF155, ZNF157, ZNF16, ZNF160, ZNF165, ZNF169, ZNF17, ZNF174, ZNF175, ZNF177, ZNF18, ZNF180, ZNF181, ZNF182, ZNF184, ZNF189, ZNF19, ZNF195, ZNF197, ZNF2, ZNF20, ZNF200, ZNF202, ZNF205, ZNF207, ZNF208, ZNF211, ZNF212, ZNF213, ZNF214, ZNF215, ZNF217, ZNF219, ZNF22, ZNF221, ZNF222, ZNF223, ZNF224, ZNF225, ZNF226, ZNF227, ZNF229, ZNF23, ZNF230, ZNF232, ZNF233, ZNF234, ZNF235, ZNF236, ZNF239, ZNF24, ZNF248, ZNF25, ZNF250, ZNF251, ZNF253, ZNF254, ZNF256, ZNF257, ZNF26, ZNF260, ZNF263, ZNF264, ZNF266, ZNF267, ZNF268, ZNF273, ZNF274, ZNF275, ZNF276, ZNF277, ZNF28, ZNF280A, ZNF280B, ZNF280C, ZNF280D, ZNF281, ZNF282, ZNF283, ZNF284, ZNF285, ZNF286A, ZNF287, ZNF292, ZNF296, ZNF3, ZNF30, ZNF300, ZNF302, ZNF304, ZNF311, ZNF316, ZNF317, ZNF318, ZNF319, ZNF32, ZNF320, ZNF322, ZNF324, ZNF324B, ZNF326, ZNF329, ZNF331, ZNF333, ZNF334, ZNF335, ZNF337, ZNF33A, ZNF33B, ZNF34, ZNF341, ZNF343, ZNF345, ZNF346, ZNF347, ZNF35, ZNF350, ZNF354A, ZNF354B, ZNF354C, ZNF358, ZNF362, ZNF365, ZNF366, ZNF367, ZNF37A, ZNF382, ZNF383, ZNF384, ZNF385A, ZNF385B, ZNF385C, ZNF385D, ZNF391, ZNF394, ZNF395, ZNF396, ZNF397, ZNF398, ZNF404, ZNF407, ZNF408, ZNF41, ZNF410, ZNF414, ZNF415, ZNF416, ZNF417, ZNF418, ZNF419, ZNF420, ZNF423, ZNF425, ZNF426, ZNF428, ZNF429, ZNF43, ZNF430, ZNF431, ZNF432, ZNF433, ZNF436, ZNF438, ZNF439, ZNF44, ZNF440, ZNF441, ZNF442, ZNF443, ZNF444, ZNF445, ZNF446, ZNF449, ZNF45, ZNF451, ZNF454, ZNF460, ZNF461, ZNF462, ZNF467, ZNF468, ZNF469, ZNF470, ZNF471, ZNF473, ZNF474, ZNF479, ZNF48, ZNF480, ZNF483, ZNF484, ZNF485, ZNF486, ZNF487, ZNF488, ZNF490, ZNF491, ZNF492, ZNF493, ZNF496, ZNF497, ZNF500, ZNF501, ZNF502, ZNF503, ZNF506, ZNF507, ZNF510, ZNF511, ZNF512, ZNF512B, ZNF513, ZNF514, ZNF516, ZNF517, ZNF518A, ZNF518B, ZNF519, ZNF521, ZNF524, ZNF525, ZNF526, ZNF527, ZNF528, ZNF529, ZNF530, ZNF532, ZNF534, ZNF536, ZNF540, ZNF541, ZNF543, ZNF544, ZNF546, ZNF547, ZNF548, ZNF549, ZNF550, ZNF551, ZNF552, ZNF554, ZNF555, ZNF556, ZNF557, ZNF558, ZNF559, ZNF560, ZNF561, ZNF562, ZNF563, ZNF564, ZNF565, ZNF566, ZNF567, ZNF568, ZNF569, ZNF57, ZNF570, ZNF571, ZNF572, ZNF573, ZNF574, ZNF575, ZNF576, ZNF577, ZNF578, ZNF579, ZNF580, ZNF581, ZNF582, ZNF583, ZNF584, ZNF585A, ZNF585B, ZNF586, ZNF587, ZNF587B, ZNF589, ZNF592, ZNF594, ZNF595, ZNF596, ZNF597, ZNF598, ZNF599, ZNF600, ZNF605, ZNF606, ZNF607, ZNF608, ZNF609, ZNF610, ZNF611, ZNF613, ZNF614, ZNF615, ZNF616, ZNF618, ZNF619, ZNF620, ZNF621, ZNF623, ZNF624, ZNF625, ZNF626, ZNF627, ZNF628, ZNF629, ZNF630, ZNF639, ZNF641, ZNF644, ZNF646, ZNF648, ZNF649, ZNF652, ZNF653, ZNF654, ZNF655, ZNF658, ZNF66, ZNF660, ZNF662, ZNF664, ZNF665, ZNF667, ZNF668, ZNF669, ZNF670, ZNF671, ZNF672, ZNF674, ZNF675, ZNF676, ZNF677, ZNF678, ZNF679, ZNF680, ZNF681, ZNF682, ZNF683, ZNF684, ZNF687, ZNF688, ZNF689, ZNF69, ZNF691, ZNF692, ZNF695, ZNF696, ZNF697, ZNF699, ZNF7, ZNF70, ZNF700, ZNF701, ZNF703, ZNF704, ZNF705A, ZNF705B, ZNF705D, ZNF705G, ZNF706, ZNF707, ZNF708, ZNF709, ZNF71, ZNF710, ZNF711, ZNF713, ZNF714, ZNF716, ZNF717, ZNF718, ZNF721, ZNF724, ZNF726, ZNF727, ZNF728, ZNF729, ZNF730, ZNF732, ZNF735, ZNF736, ZNF737, ZNF74, ZNF740, ZNF746, ZNF747, ZNF749, ZNF750, ZNF75A, ZNF75D, ZNF76, ZNF761, ZNF763, ZNF764, ZNF765, ZNF766, ZNF768, ZNF77, ZNF770, ZNF771, ZNF772, ZNF773, ZNF774, ZNF775, ZNF776, ZNF777, ZNF778, ZNF780A, ZNF780B, ZNF782, ZNF783, ZNF784, ZNF785, ZNF786, ZNF787, ZNF789, ZNF79, ZNF790, ZNF791, ZNF792, ZNF793, ZNF799, ZNF8, ZNF80, ZNF800, ZNF804A, ZNF804B, ZNF805, ZNF808, ZNF81, ZNF813, ZNF814, ZNF816, ZNF821, ZNF823, ZNF827, ZNF829, ZNF83, ZNF830, ZNF831, ZNF835, ZNF836, ZNF837, ZNF84, ZNF841, ZNF843, ZNF844, ZNF845, ZNF846, ZNF85, ZNF850, ZNF852, ZNF853, ZNF860, ZNF865, ZNF875, ZNF878, ZNF879, ZNF880, ZNF883, ZNF888, ZNF891, ZNF892, ZNF90, ZNF91, ZNF92, ZNF93, ZNF98, ZNF99, ZSCAN1, ZSCAN10, ZSCAN12, ZSCAN16, ZSCAN18, ZSCAN2, ZSCAN20, ZSCAN21, ZSCAN22, ZSCAN23, ZSCAN25, ZSCAN26, ZSCAN29, ZSCAN30, ZSCAN31, ZSCAN32, ZSCAN4, ZSCAN5A, ZSCAN5B, ZSCAN5C, ZSCAN9, ZUP1, ZXDA, ZXDB, ZXDC, ZZZ3
Column: NIHMS1948219-supplement-2.xlsx-Antisense_in_human_TFs-Supplemental_Table_1_Identification_of_convergent_and_divergent_antisense_transcripts_in_human_transcription_factors

Genes (1627): ADNP, ADNP2, AEBP1, AEBP2, AHCTF1, AHDC1, AHR, AHRR, AIRE, AKAP8, AKAP8L, AKNA, ALX1, ALX3, ALX4, ANHX, ANKZF1, AR, ARGFX, ARHGAP35, ARID2, ARID3A, ARID3B, ARID3C, ARID5A, ARID5B, ARNT, ARNT2, ARX, ASCL1, ASCL2, ASCL3, ASCL4, ASCL5, ASH1L, ATF1, ATF2, ATF3, ATF4, ATF5, ATF6, ATF6B, ATF7, ATF7-NPFF, ATMIN, ATOH1, ATOH7, ATOH8, BACH1, BACH2, BARHL1, BARHL2, BARX1, BARX2, BATF, BATF2, BATF3, BAZ2A, BAZ2B, BBX, BCL11A, BCL11B, BCL6, BCL6B, BHLHA15, BHLHA9, BHLHE22, BHLHE23, BHLHE40, BHLHE41, BMAL1, BMAL2, BNC1, BNC2, BORCS8-MEF2B, BPTF, BRF2, BSX, CAMTA1, CAMTA2, CARF, CASZ1, CBX2, CC2D1A, CCDC169-SOHLH2, CCDC17, CDC5L, CDX1, CDX2, CDX4, CEBPA, CEBPB, CEBPD, CEBPE, CEBPG, CEBPZ, CENPA, CENPB, CENPS, CENPT, CENPX, CGGBP1, CHAMP1, CHCHD3, CIC, CLOCK, CPEB1, CPXCR1, CREB1, CREB3, CREB3L1, CREB3L2, CREB3L3, CREB3L4, CREB5, CREBL2, CREBZF, CREM, CRX, CSRNP1, CSRNP2, CSRNP3, CTCF, CTCFL, CUX1, CUX2, CXXC1, CXXC4, CXXC5, DACH1, DACH2, DBP, DBX1, DBX2, DDIT3, DEAF1, DLX1, DLX2, DLX3, DLX4, DLX5, DLX6, DMBX1, DMRT1, DMRT2, DMRT3, DMRTA1, DMRTA2, DMRTB1, DMRTC2, DMTF1, DNMT1, DNTTIP1, DOT1L, DPF1, DPF3, DPRX, DR1, DRAP1, DRGX, DUX1, DUX3, DUX4, DUXA, DZIP1, E2F1, E2F2, E2F3, E2F4, E2F5, E2F6, E2F7, E2F8, E4F1, EBF1, EBF2, EBF3, EBF4, EEA1, EGR1, EGR2, EGR3, EGR4, EHF, ELF1, ELF2, ELF3, ELF4, ELF5, ELK1, ELK3, ELK4, EMX1, EMX2, EN1, EN2, EOMES, EPAS1, ERF, ERG, ESR1, ESR2, ESRRA, ESRRB, ESRRG, ESX1, ETS1, ETS2, ETV1, ETV2, ETV3, ETV3L, ETV4, ETV5, ETV6, ETV7, EVX1, EVX2, FAM170A, FBXL19, FERD3L, FEV, FEZF1, FEZF2, FIGLA, FIZ1, FLI1, FLYWCH1, FOS, FOSB, FOSL1, FOSL2, FOXA1, FOXA2, FOXA3, FOXB1, FOXB2, FOXC1, FOXC2, FOXD1, FOXD2, FOXD3, FOXD4, FOXD4L1, FOXD4L3, FOXD4L4, FOXD4L5, FOXD4L6, FOXE1, FOXE3, FOXF1, FOXF2, FOXG1, FOXH1, FOXI1, FOXI2, FOXI3, FOXJ1, FOXJ2, FOXJ3, FOXK1, FOXK2, FOXL1, FOXL2, FOXM1, FOXN1, FOXN2, FOXN3, FOXN4, FOXO1, FOXO3, FOXO4, FOXO6, FOXP1, FOXP2, FOXP3, FOXP4, FOXQ1, FOXR1, FOXR2, FOXS1, GABPA, GATA1, GATA2, GATA3, GATA4, GATA5, GATA6, GATAD2A, GATAD2B, GBX1, GBX2, GCM1, GCM2, GFI1, GFI1B, GLI1, GLI2, GLI3, GLI4, GLIS1, GLIS2, GLIS3, GLMP, GLYR1, GMEB1, GMEB2, GPBP1, GPBP1L1, GRHL1, GRHL2, GRHL3, GSC, GSC2, GSX1, GSX2, GTF2B, GTF2I, GTF2IRD1, GTF2IRD2, GTF2IRD2B, GTF3A, GZF1, HAND1, HAND2, HBP1, HDX, HELT, HES1, HES2, HES3, HES4, HES5, HES6, HES7, HESX1, HEY1, HEY2, HEYL, HHEX, HIC1, HIC2, HIF1A, HIF3A, HINFP, HIVEP1, HIVEP2, HIVEP3, HLF, HLX, HMBOX1, HMG20A, HMG20B, HMGA1, HMGA2, HMGN3, HMX1, HMX2, HMX3, HNF1A, HNF1B, HNF4A, HNF4G, HOMEZ, HOXA1, HOXA10, HOXA11, HOXA13, HOXA2, HOXA3, HOXA4, HOXA5, HOXA6, HOXA7, HOXA9, HOXB1, HOXB13, HOXB2, HOXB3, HOXB4, HOXB5, HOXB6, HOXB7, HOXB8, HOXB9, HOXC10, HOXC11, HOXC12, HOXC13, HOXC4, HOXC5, HOXC6, HOXC8, HOXC9, HOXD1, HOXD10, HOXD11, HOXD12, HOXD13, HOXD3, HOXD4, HOXD8, HOXD9, HSF1, HSF2, HSF4, HSF5, HSFX1, HSFX2, HSFY1, HSFY2, IKZF1, IKZF2, IKZF3, IKZF4, IKZF5, INSM1, INSM2, IRF1, IRF2, IRF3, IRF4, IRF5, IRF6, IRF7, IRF8, IRF9, IRX1, IRX2, IRX3, IRX4, IRX5, IRX6, ISL1, ISL2, ISX, JAZF1, JDP2, JRK, JRKL, JUN, JUNB, JUND, KAT7, KCMF1, KCNIP3, KDM2A, KDM2B, KDM5A, KDM5B, KIN, KLF1, KLF10, KLF11, KLF12, KLF13, KLF14, KLF15, KLF16, KLF17, KLF2, KLF3, KLF4, KLF5, KLF6, KLF7, KLF8, KLF9, KMT2A, KMT2B, L3MBTL1, L3MBTL3, L3MBTL4, LBX1, LBX2, LCOR, LCORL, LEF1, LEUTX, LHX1, LHX2, LHX3, LHX4, LHX5, LHX6, LHX8, LHX9, LIN28A, LIN28B, LIN54, LMX1A, LMX1B, LTF, LYL1, MAF, MAFA, MAFB, MAFF, MAFG, MAFK, MAX, MAZ, MBD1, MBD2, MBD3, MBD4, MBD6, MBNL2, MECOM, MECP2, MEF2A, MEF2B, MEF2C, MEF2D, MEIS1, MEIS2, MEIS3, MEOX1, MEOX2, MESP1, MESP2, MGA, MITF, MIXL1, MKX, MLX, MLXIP, MLXIPL, MNT, MNX1, MSANTD1, MSANTD3, MSANTD4, MSC, MSGN1, MSX1, MSX2, MTERF1, MTERF2, MTERF3, MTERF4, MTF1, MTF2, MXD1, MXD3, MXD4, MXI1, MYB, MYBL1, MYBL2, MYC, MYCL, MYCN, MYF5, MYF6, MYNN, MYOD1, MYOG, MYPOP, MYRF, MYRFL, MYSM1, MYT1, MYT1L, MZF1, NACC2, NAIF1, NANOG, NANOGNB, NANOGP8, NCOA1, NCOA2, NCOA3, NEUROD1, NEUROD2, NEUROD4, NEUROD6, NEUROG1, NEUROG2, NEUROG3, NFAT5, NFATC1, NFATC2, NFATC3, NFATC4, NFE2, NFE2L1, NFE2L2, NFE2L3, NFIA, NFIB, NFIC, NFIL3, NFIX, NFKB1, NFKB2, NFX1, NFXL1, NFYA, NFYB, NFYC, NHLH1, NHLH2, NKRF, NKX1-1, NKX1-2, NKX2-1, NKX2-2, NKX2-3, NKX2-4, NKX2-5, NKX2-6, NKX2-8, NKX3-1, NKX3-2, NKX6-1, NKX6-2, NKX6-3, NME2, NOBOX, NOTO, NPAS1, NPAS2, NPAS3, NPAS4, NR0B1, NR1D1, NR1D2, NR1H2, NR1H3, NR1H4, NR1I2, NR1I3, NR2C1, NR2C2, NR2E1, NR2E3, NR2F1, NR2F2, NR2F6, NR3C1, NR3C2, NR4A1, NR4A2, NR4A3, NR5A1, NR5A2, NR6A1, NRF1, NRL, OLIG1, OLIG2, OLIG3, ONECUT1, ONECUT2, ONECUT3, OSR1, OSR2, OTP, OTX1, OTX2, OVOL1, OVOL2, OVOL3, PA2G4, PATZ1, PAX1, PAX2, PAX3, PAX4, PAX5, PAX6, PAX7, PAX8, PAX9, PBX1, PBX2, PBX3, PBX4, PCGF2, PCGF6, PDX1, PEG3, PGR, PHF1, PHF20, PHF21A, PHOX2A, PHOX2B, PIN1, PITX1, PITX2, PITX3, PKNOX1, PKNOX2, PLAG1, PLAGL1, PLAGL2, PLSCR1, POGK, POU1F1, POU2AF1, POU2F1, POU2F2, POU2F3, POU3F1, POU3F2, POU3F3, POU3F4, POU4F1, POU4F2, POU4F3, POU5F1, POU5F1B, POU5F2, POU6F1, POU6F2, PPARA, PPARD, PPARG, PRDM1, PRDM10, PRDM12, PRDM13, PRDM14, PRDM15, PRDM16, PRDM2, PRDM4, PRDM5, PRDM6, PRDM8, PRDM9, PREB, PRMT3, PROP1, PROX1, PROX2, PRR12, PRRX1, PRRX2, PTF1A, PURA, PURB, PURG, RAG1, RARA, RARB, RARG, RAX, RAX2, RBAK, RBCK1, RBPJ, RBPJL, RBSN, REL, RELA, RELB, REPIN1, REST, REXO4, RFX1, RFX2, RFX3, RFX4, RFX5, RFX6, RFX7, RFX8, RHOXF1, RHOXF2, RHOXF2B, RLF, RORA, RORB, RORC, RREB1, RUNX1, RUNX2, RUNX3, RXRA, RXRB, RXRG, SAFB, SAFB2, SALL1, SALL2, SALL3, SALL4, SATB1, SATB2, SCAND3, SCMH1, SCML4, SCRT1, SCRT2, SCX, SEBOX, SETBP1, SETDB1, SETDB2, SGSM2, SHOX, SHOX2, SIM1, SIM2, SIX1, SIX2, SIX3, SIX4, SIX5, SIX6, SKI, SKIL, SKOR1, SKOR2, SLC2A4RG, SMAD1, SMAD3, SMAD4, SMAD5, SMAD9, SMYD3, SNAI1, SNAI2, SNAI3, SNAPC2, SNAPC4, SNAPC5, SOHLH1, SOHLH2, SON, SOX1, SOX10, SOX11, SOX12, SOX13, SOX14, SOX15, SOX17, SOX18, SOX2, SOX21, SOX3, SOX30, SOX4, SOX5, SOX6, SOX7, SOX8, SOX9, SP1, SP100, SP110, SP140, SP140L, SP2, SP3, SP4, SP5, SP6, SP7, SP8, SP9, SPDEF, SPEN, SPI1, SPIB, SPIC, SPZ1, SRCAP, SREBF1, SREBF2, SRF, SRY, ST18, STAT1, STAT2, STAT3, STAT4, STAT5A, STAT5B, STAT6, TAL1, TAL2, TBP, TBPL1, TBPL2, TBR1, TBX1, TBX10, TBX15, TBX18, TBX19, TBX2, TBX20, TBX21, TBX22, TBX3, TBX4, TBX5, TBX6, TCF12, TCF15, TCF20, TCF21, TCF23, TCF24, TCF3, TCF4, TCF7, TCF7L1, TCF7L2, TCFL5, TEAD1, TEAD2, TEAD3, TEAD4, TEF, TERB1, TERF1, TERF2, TET1, TET2, TET3, TFAP2A, TFAP2B, TFAP2C, TFAP2D, TFAP2E, TFAP4, TFCP2, TFCP2L1, TFDP1, TFDP2, TFDP3, TFE3, TFEB, TFEC, TGIF1, TGIF2, TGIF2LX, TGIF2LY, THAP1, THAP10, THAP11, THAP12, THAP2, THAP3, THAP4, THAP5, THAP6, THAP7, THAP8, THAP9, THRA, THRB, THYN1, TIGD1, TIGD2, TIGD3, TIGD4, TIGD5, TIGD6, TIGD7, TLX1, TLX2, TLX3, TMF1, TOPORS, TP53, TP63, TP73, TPRX1, TRAFD1, TRERF1, TRPS1, TSC22D1, TSHZ1, TSHZ2, TSHZ3, TTF1, TWIST1, TWIST2, UBP1, UNCX, USF1, USF2, USF3, VAX1, VAX2, VDR, VENTX, VEZF1, VSX1, VSX2, WIZ, WT1, XBP1, XPA, YBX1, YBX2, YBX3, YY1, YY2, ZBED1, ZBED11, ZBED2, ZBED3, ZBED4, ZBED5, ZBED6, ZBTB1, ZBTB10, ZBTB11, ZBTB12, ZBTB14, ZBTB16, ZBTB17, ZBTB18, ZBTB2, ZBTB20, ZBTB21, ZBTB22, ZBTB24, ZBTB25, ZBTB26, ZBTB3, ZBTB32, ZBTB33, ZBTB34, ZBTB35, ZBTB37, ZBTB38, ZBTB39, ZBTB4, ZBTB40, ZBTB41, ZBTB42, ZBTB43, ZBTB44, ZBTB45, ZBTB46, ZBTB47, ZBTB48, ZBTB49, ZBTB5, ZBTB6, ZBTB7A, ZBTB7B, ZBTB7C, ZBTB8A, ZBTB8B, ZBTB9, ZC3H8, ZEB1, ZEB2, ZFAT, ZFHX2, ZFHX3, ZFHX4, ZFP1, ZFP14, ZFP2, ZFP28, ZFP3, ZFP30, ZFP37, ZFP41, ZFP42, ZFP57, ZFP62, ZFP64, ZFP69, ZFP69B, ZFP82, ZFP90, ZFP91, ZFP92, ZFPM1, ZFPM2, ZFTA, ZFX, ZFY, ZGLP1, ZGPAT, ZHX1, ZHX2, ZHX3, ZIC1, ZIC2, ZIC3, ZIC4, ZIC5, ZIK1, ZIM2, ZIM3, ZKSCAN1, ZKSCAN2, ZKSCAN3, ZKSCAN4, ZKSCAN5, ZKSCAN7, ZKSCAN8, ZMAT1, ZMAT4, ZNF10, ZNF100, ZNF101, ZNF107, ZNF112, ZNF114, ZNF117, ZNF12, ZNF121, ZNF124, ZNF132, ZNF133, ZNF134, ZNF135, ZNF136, ZNF138, ZNF14, ZNF140, ZNF141, ZNF142, ZNF143, ZNF146, ZNF148, ZNF154, ZNF155, ZNF157, ZNF16, ZNF160, ZNF165, ZNF169, ZNF17, ZNF174, ZNF175, ZNF177, ZNF18, ZNF180, ZNF181, ZNF182, ZNF184, ZNF189, ZNF19, ZNF195, ZNF197, ZNF2, ZNF20, ZNF200, ZNF202, ZNF205, ZNF207, ZNF208, ZNF211, ZNF212, ZNF213, ZNF214, ZNF215, ZNF217, ZNF219, ZNF22, ZNF221, ZNF222, ZNF223, ZNF224, ZNF225, ZNF226, ZNF227, ZNF229, ZNF23, ZNF230, ZNF232, ZNF233, ZNF234, ZNF235, ZNF236, ZNF239, ZNF24, ZNF248, ZNF25, ZNF250, ZNF251, ZNF253, ZNF254, ZNF256, ZNF257, ZNF26, ZNF260, ZNF263, ZNF264, ZNF266, ZNF267, ZNF268, ZNF273, ZNF274, ZNF275, ZNF276, ZNF277, ZNF28, ZNF280A, ZNF280B, ZNF280C, ZNF280D, ZNF281, ZNF282, ZNF283, ZNF284, ZNF285, ZNF286A, ZNF287, ZNF292, ZNF296, ZNF3, ZNF30, ZNF300, ZNF302, ZNF304, ZNF311, ZNF316, ZNF317, ZNF318, ZNF319, ZNF32, ZNF320, ZNF322, ZNF324, ZNF324B, ZNF326, ZNF329, ZNF331, ZNF333, ZNF334, ZNF335, ZNF337, ZNF33A, ZNF33B, ZNF34, ZNF341, ZNF343, ZNF345, ZNF346, ZNF347, ZNF35, ZNF350, ZNF354A, ZNF354B, ZNF354C, ZNF358, ZNF362, ZNF365, ZNF366, ZNF367, ZNF37A, ZNF382, ZNF383, ZNF384, ZNF385A, ZNF385B, ZNF385C, ZNF385D, ZNF391, ZNF394, ZNF395, ZNF396, ZNF397, ZNF398, ZNF404, ZNF407, ZNF408, ZNF41, ZNF410, ZNF414, ZNF415, ZNF416, ZNF417, ZNF418, ZNF419, ZNF420, ZNF423, ZNF425, ZNF426, ZNF428, ZNF429, ZNF43, ZNF430, ZNF431, ZNF432, ZNF433, ZNF436, ZNF438, ZNF439, ZNF44, ZNF440, ZNF441, ZNF442, ZNF443, ZNF444, ZNF445, ZNF446, ZNF449, ZNF45, ZNF451, ZNF454, ZNF460, ZNF461, ZNF462, ZNF467, ZNF468, ZNF469, ZNF470, ZNF471, ZNF473, ZNF474, ZNF479, ZNF48, ZNF480, ZNF483, ZNF484, ZNF485, ZNF486, ZNF487, ZNF488, ZNF490, ZNF491, ZNF492, ZNF493, ZNF496, ZNF497, ZNF500, ZNF501, ZNF502, ZNF503, ZNF506, ZNF507, ZNF510, ZNF511, ZNF512, ZNF512B, ZNF513, ZNF514, ZNF516, ZNF517, ZNF518A, ZNF518B, ZNF519, ZNF521, ZNF524, ZNF525, ZNF526, ZNF527, ZNF528, ZNF529, ZNF530, ZNF532, ZNF534, ZNF536, ZNF540, ZNF541, ZNF543, ZNF544, ZNF546, ZNF547, ZNF548, ZNF549, ZNF550, ZNF551, ZNF552, ZNF554, ZNF555, ZNF556, ZNF557, ZNF558, ZNF559, ZNF560, ZNF561, ZNF562, ZNF563, ZNF564, ZNF565, ZNF566, ZNF567, ZNF568, ZNF569, ZNF57, ZNF570, ZNF571, ZNF572, ZNF573, ZNF574, ZNF575, ZNF576, ZNF577, ZNF578, ZNF579, ZNF580, ZNF581, ZNF582, ZNF583, ZNF584, ZNF585A, ZNF585B, ZNF586, ZNF587, ZNF587B, ZNF589, ZNF592, ZNF594, ZNF595, ZNF596, ZNF597, ZNF598, ZNF599, ZNF600, ZNF605, ZNF606, ZNF607, ZNF608, ZNF609, ZNF610, ZNF611, ZNF613, ZNF614, ZNF615, ZNF616, ZNF618, ZNF619, ZNF620, ZNF621, ZNF623, ZNF624, ZNF625, ZNF626, ZNF627, ZNF628, ZNF629, ZNF630, ZNF639, ZNF641, ZNF644, ZNF646, ZNF648, ZNF649, ZNF652, ZNF653, ZNF654, ZNF655, ZNF658, ZNF66, ZNF660, ZNF662, ZNF664, ZNF665, ZNF667, ZNF668, ZNF669, ZNF670, ZNF671, ZNF672, ZNF674, ZNF675, ZNF676, ZNF677, ZNF678, ZNF679, ZNF680, ZNF681, ZNF682, ZNF683, ZNF684, ZNF687, ZNF688, ZNF689, ZNF69, ZNF691, ZNF692, ZNF695, ZNF696, ZNF697, ZNF699, ZNF7, ZNF70, ZNF700, ZNF701, ZNF703, ZNF704, ZNF705A, ZNF705B, ZNF705D, ZNF705G, ZNF706, ZNF707, ZNF708, ZNF709, ZNF71, ZNF710, ZNF711, ZNF713, ZNF714, ZNF716, ZNF717, ZNF718, ZNF721, ZNF724, ZNF726, ZNF727, ZNF728, ZNF729, ZNF730, ZNF732, ZNF735, ZNF736, ZNF737, ZNF74, ZNF740, ZNF746, ZNF747, ZNF749, ZNF750, ZNF75A, ZNF75D, ZNF76, ZNF761, ZNF763, ZNF764, ZNF765, ZNF766, ZNF768, ZNF77, ZNF770, ZNF771, ZNF772, ZNF773, ZNF774, ZNF775, ZNF776, ZNF777, ZNF778, ZNF780A, ZNF780B, ZNF782, ZNF783, ZNF784, ZNF785, ZNF786, ZNF787, ZNF789, ZNF79, ZNF790, ZNF791, ZNF792, ZNF793, ZNF799, ZNF8, ZNF80, ZNF800, ZNF804A, ZNF804B, ZNF805, ZNF808, ZNF81, ZNF813, ZNF814, ZNF816, ZNF821, ZNF823, ZNF827, ZNF829, ZNF83, ZNF830, ZNF831, ZNF835, ZNF836, ZNF837, ZNF84, ZNF841, ZNF843, ZNF844, ZNF845, ZNF846, ZNF85, ZNF850, ZNF852, ZNF853, ZNF860, ZNF865, ZNF875, ZNF878, ZNF879, ZNF880, ZNF883, ZNF888, ZNF891, ZNF90, ZNF91, ZNF92, ZNF93, ZNF98, ZNF99, ZSCAN1, ZSCAN10, ZSCAN12, ZSCAN16, ZSCAN18, ZSCAN2, ZSCAN20, ZSCAN21, ZSCAN22, ZSCAN23, ZSCAN25, ZSCAN26, ZSCAN29, ZSCAN30, ZSCAN31, ZSCAN32, ZSCAN4, ZSCAN5A, ZSCAN5B, ZSCAN5C, ZSCAN9, ZXDA, ZXDB, ZXDC, ZZZ3
Column: NIHMS1948219-supplement-2.xlsx-Antisense_in_human_TFs-Unnamed_1

Paper: PMC10842785 (part 1 of 2)
